Paper: PMC4176563
Source: Rummagene, which extracts columns of genes from supplementary tables. Genes are given as human symbols even where the study used another organism, and not in the table's order.

Column: 12864_2014_6478_MOESM1_ESM.xls-Gene-Table_S1_Oligo_sequences
Caption: Total RNA were extracted by the Trizol® solution (Life Technologies, CA, USA). **1**  Additional file 1: Table S1: Oligo sequences. (XLS 30 KB)
Genes (5): ETS1, ETS2, GAPDH, PIK3R1, VEGFA
